Gene lists read by software from the paper's tables and supplementary files (Rummagene). Names were converted to human gene symbols, whatever the organism studied; row order is not kept.

Genes (60): TMEM178A PDZRN3 HLA-DRB1 USH1C NTN4 ADCY8 CD74 GFPT2 C1QTNF1 TGFBI PEBP1 RHBDL3 AEBP1 SLIT3 COL1A1 CHIT1 TOX2 PRKCG HLA-DPA1 CRLF1 HLA-DRB5 PGF KIF6 ABI3BP ZDBF2 GYG2 SFRP2 SST OLFM3 TNFAIP2 C11orf87 ASIC4 CALN1 CCDC178 MSTN GPNMB NUPR1 HTR2A PSMD5 ZNF331 F13A1 GABRA4 SEMA3E RASGRP1 CSRNP1 S100A10 SYNPO2 GABRA5 NPTX2 FRMPD4 NGEF CTSZ NINJ1 HLA-DRA PPP1R1A DAB2 IL13RA2 PCDHB5 RGS6 SLC14A1
Column: srep27569-s5.xls-Sheet1-Unnamed_1
Caption: Supplementary Table 4

Paper: PMC4901315
